Gene lists read by software from the paper's tables and supplementary files (Rummagene). Names were converted to human gene symbols, whatever the organism studied; row order is not kept.

Genes (5): CDK4, CDK8, MDM2, MTOR, STK11
Column: 12957_2025_Article_4096.nxml-Table_1-Gene

Paper: PMC12664158
